Paper: PMC9239079
Source: Rummagene, which extracts columns of genes from supplementary tables. Genes are given as human symbols even where the study used another organism, and not in the table's order.

Column: mbio.00205-22-s0010.xlsx-sgRNA_and_primers-sgRNA_sequences_for_generating_KO
Genes (10): ACKR4, ARFRP1, CD164, EMC1, IL2RA, KHNYN, RAB10, SRP14, SYS1, YKT6

Column: mbio.00205-22-s0007.xlsx-STable1_CRISPR_Screen_Results_v-id
Genes (400): A3GALT2, ABAT, ACER2, ACKR4, ACOT4, ACP7, ACTR2, ACTR3, ACTR6, ADAMTS6, ADAMTSL3, ADIPOR1, AGRP, ALDH3A1, ANKRD26, ANKRD39, APOA4, ARFRP1, ARHGAP17, ARPC3, ASCC2, ATP12A, ATP6AP1, ATP6AP2, ATP6V0B, ATP6V0C, ATP6V0D1, ATP6V1A, ATP6V1B2, ATP6V1C1, ATP6V1E1, ATP6V1F, ATP6V1G1, ATP6V1H, ATXN10, BAALC, BBS2, BCL2L1, BEST3, BICD1, BMP5, BOD1L2, BOP1, BRAP, C15orf61, C1QTNF4, C1orf105, C2CD4B, CA1, CA5A, CACNB1, CACNG5, CAMKMT, CAPZB, CC2D1A, CCDC172, CCDC62, CCL13, CD164, CD69, CDC25C, CDC50A, CDK17, CDKL5, CDY1, CERKL, CFAP221, CFAP44, CGNL1, CHI3L1, CLCN4, CLEC1B, CLK1, CNOT1, CNTNAP1, COA1, COG1, COG2, COG4, COL17A1, CPEB4, CRCT1, CRTC1, CSNK2A2, CYLD, DAG1, DDX60L, DEF8, DHPS, DIPK2A, DISC1, DMAC2L, DNAI4, DNTT, DOHH, DOK4, DPEP2, DSG3, DYRK1A, EGFL8, EHBP1L1, ELOF1, EMC1, EPHA5, EPHB3, ERLEC1, EXOC3, EXT1, EXTL3, FAM114A1, FAM217A, FAM24A, FANCB, FANCG, FBXW7, FCRLA, FDX2, FMC1-LUC7L2, FOXN2, FZD1, GALNT17, GAS7, GATD3, GCC2, GCNA, GET1, GET3, GJA5, GJB7, GOLGA6A, GPIHBP1, GPLD1, GPR22, GPR25, GPX8, GSC2, GSS, GTF3C1, H2AC25, H2AZ1, H2BC12, HACD1, HAMP, HECW2, HEYL, HK1, HMHB1, HNRNPCL1, HS6ST1, HSD3B2, HSP90AB1, HSP90B1, HSPA4, IFNAR2, IFNL1, IFT172, IGFL1, IGFL2, IL2RA, INTS12, IQGAP1, IVD, IYD, JAKMIP2, KCNA2, KCNJ8, KHNYN, KIF4B, KRTAP5-4, LAP3, LEPROTL1, LGI2, LMTK2, LONRF2, LRP2BP, LRRC39, LTN1, LYRM2, LYRM7, MAGED1, MAN1A2, MAP2K7, MDP1, MEP1B, METTL13, METTL14, MFAP3, MFNG, MGAT1, MICOS10, MICU2, MOV10, MRGBP, MRGPRX4, MRPS14, MSANTD4, MTA2, MTMR7, MVD, MYADML2, MYBPC2, MYCT1, MYOZ3, NAA11, NAP1L2, NAT9, NBPF4, NDST1, NECAP1, NEK2, NHLRC2, NICN1, NIPA1, NOTCH3, NOX4, NR1D1, NRF1, NT5C1A, NTN4, NTPCR, NUDT1, NUMB, NUP155, NUPR1, OCLN, OGDH, OR10X1, OR11H2, OR2B3, OR2F2, OR5AC2, OR5J2, OSBPL11, OVOL1, OXER1, OXNAD1, PABIR1, PABPC1, PARPBP, PASD1, PATJ, PCDHB8, PCOLCE2, PDF, PDGFA, PES1, PEX11B, PIGL, PIGN, PIM3, PITPNM3, PLA2G6, PLCL2, PMFBP1, POF1B, POLDIP3, POLG2, POLR2B, POLR3A, POLR3B, POM121L2, POP4, PPIP5K2, PPP1CB, PPP1R1A, PPP1R21, PRAMEF6, PRR23B, PRSS55, PSEN1, PSMD10, PSTK, PTAR1, PTCD1, PTCH1, PTGER1, PTPRZ1, RAB10, RAB6A, RABGGTB, RALYL, RAMP3, RBM7, RBP7, RCOR2, REEP3, RETREG1, RGP1, RHOXF2B, RNASEK, RNF141, RNF4, ROS1, RPA4, RPS5, RPTN, RRS1, RS1, RSPH10B2, RTL3, RUSC1, RWDD4, SACM1L, SARAF, SCCPDH, SCML4, SGCD, SHISA6, SHMT2, SKA2, SLAMF6, SLC25A35, SLC28A3, SLC35A1, SLC35B2, SLC35E2B, SLC35G2, SLC37A2, SLC43A3, SLC46A2, SLC7A3, SLIT1, SMARCB1, SNRPN, SNTG1, SNX32, SORBS2, SPAG11A, SPINDOC, SPPL3, SRD5A1, SRP14, SRP19, SRP68, SRP72, SRPRB, SRY, ST3GAL4, STX3, SULT1E1, SULT4A1, SYS1, TAAR2, TAF1B, TAS2R60, TCAIM, TDO2, TEX101, TEX14, TFIP11, TG, THRA, TLCD5, TLL2, TMCO4, TMEM151A, TMEM165, TMEM198, TMEM41A, TMPRSS2, TNFRSF14, TPCN1, TPMT, TPTE, TRABD, TRANK1, TRAPPC1, TRAPPC4, TRIM10, TRIM29, TSPY2, TTC14, UBE2Z, UNC50, URB1, URI1, USE1, USP17L1, VENTX, VPS51, WDR7, YKT6, ZBTB16, ZBTB40, ZBTB42, ZBTB47, ZCCHC8, ZMYM2, ZMYND19, ZNF146, ZNF358, ZNF629, ZNF697, ZNF705B, ZNF706, ZNF721, ZNF729, ZNF91, ZSCAN29, ZYX
